Paper: PMC7744621
Source: Rummagene, which extracts columns of genes from supplementary tables. Genes are given as human symbols even where the study used another organism, and not in the table's order.

Column: Table_1.DOCX-0-Gene
Caption: patients (Figure 3F), as well as the results in univariate Cox regression analysis in **Supplementary Table 1**  Click here for additional data file
Genes (35): GNG7, KCNA2, E2F2, TAPBPL, ARID5B, XIRP1, PTK2B, SMC4, RAB3B, RAC2, REPIN1, STK17B, PLCG2, FAM53B, PLA2G4A, DENND1B, MLF1, EDEM3, IFI16, MACC1, RARA, MGAT3, DDX11, SCNN1B, B4GALT3, RASGRP3, NHERF1, RHOQ, CSGALNACT1, LRRC2, NLRP4, PDE4B, TPST2, ZMYND8, PAK1
